Paper: PMC13729280
Source: Rummagene, which extracts columns of genes from supplementary tables. Genes are given as human symbols even where the study used another organism, and not in the table's order.

Column: 40246_2026_994_MOESM4_ESM.xlsx-Supplementary_Table_3-Unnamed_2
Genes (15): HPS1 HAMP NPM2 RRH PLAG1 ZNF853 NDRG4 ZNF732 PPIL6 NUDT18 MAN2C1 PMS2 ANKRD50 TSPOAP1 RELT
